Paper: PMC7614746 (part 1 of 3)
Gene lists read by software from the paper's tables and supplementary files (Rummagene). Names were converted to human gene symbols, whatever the organism studied; row order is not kept.

Column: EMS177491-supplement-Supplementary_Table_1.xlsx-Pol2-SPACE-Gene_names_1st
Genes (1098): ABCF1, ABRACL, ACAT2, ACIN1, ACLY, ACO2, ACOT7, ACP1, ACTB, ACTBL2, ACTG1, ACTL6A, ACTL6B, ACTR1A, ACTR1B, ACYP1, ACYP2, ADAR, ADNP, ADRM1, AFF4, AGO1, AGRN, AHCY, AHDC1, AHNAK, AKAP17A, AKAP8, AKAP8L, AKR1A1, AKR1C1, AKR7A2, ALDOA, ALKBH5, ALYREF, AMOT, ANK2, ANP32B, ANP32E, ANXA1, ANXA2, AP3D1, APEX1, API5, ARF3, ARF4, ARGLU1, ARL14EP, ARL3, ARL6IP4, ARPC2, ARPC3, ATAD2B, ATE1, ATF7IP, ATIC, ATP2A1, ATP5F1A, ATP5F1B, ATRX, ATXN10, BANF1, BAZ1B, BCAS2, BCLAF1, BCLAF3, BIN1, BOLA2, BRD3, BRD9, BRIX1, BTBD9, BTF3, BUB3, BUD13, BUD23, BUD31, BZW1, C1orf35, C4A, CAAP1, CACTIN, CAND1, CAP1, CAPRIN1, CAPZB, CARD10, CARHSP1, CBLL1, CBX1, CBX2, CBX3, CBX4, CBX5, CBX8, CCAR1, CCAR2, CCDC12, CCDC47, CCNL1, CCNT2, CCT2, CCT3, CCT4, CCT5, CCT6A, CCT7, CCT8, CDC40, CDC5L, CDC73, CDK11B, CDK12, CDK5, CDK9, CDKN1B, CDKN2AIP, CDO1, CELF1, CELF2, CENPB, CENPV, CFAP20, CGGBP1, CHD1, CHD2, CHD4, CHERP, CHLSN, CHTOP, CIRBP, CIRSR, CKAP4, CKB, CLASRP, CLIC1, CLIC4, CLINT1, CLK1, CLK2, CLK3, CLK4, CLNS1A, CLTC, CMAS, CMPK1, CNBP, CNN3, COIL, CORO1C, COTL1, CPNE1, CPNE3, CPSF2, CPSF4, CPSF6, CPSF7, CRABP1, CRABP2, CRIP2, CRK, CRKL, CRMP1, CRNKL1, CRYBG3, CSDE1, CSE1L, CSNK1A1, CSNK1E, CSNK2A1, CSNK2A2, CSNK2B, CSTF2, CSTF2T, CSTF3, CTBP1, CTCF, CTNNBL1, CTR9, CWC15, CWC22, CWC25, CWC27, CYB5R3, CYFIP1, DACH1, DAZAP1, DBN1, DCAF5, DCLK1, DCLK2, DCX, DDAH2, DDB1, DDX1, DDX18, DDX19B, DDX21, DDX23, DDX24, DDX39A, DDX39B, DDX3X, DDX3Y, DDX41, DDX42, DDX46, DDX47, DDX5, DDX50, DDX6, DEK, DHX15, DHX16, DHX36, DHX38, DHX40, DHX8, DIDO1, DKC1, DNAH10, DNAJA1, DNAJA2, DNAJC8, DNAJC9, DPYSL2, DPYSL3, DPYSL4, DPYSL5, DRAP1, DROSHA, DSTN, DTD1, DYNC1H1, DYNLL1, DYNLL2, DYNLT1, EBF1, EBF3, EBNA1BP2, ECHS1, EDF1, EEF1A1, EEF1D, EEF1G, EFTUD2, EHMT2, EIF1AX, EIF1B, EIF2S1, EIF2S2, EIF2S3, EIF3B, EIF3C, EIF3D, EIF3E, EIF3F, EIF3G, EIF3I, EIF3L, EIF4A1, EIF4A2, EIF4A3, EIF4B, EIF4E, EIF4G1, EIF4G2, EIF4H, EIF5A, EIF6, ELAVL1, ELAVL2, ELAVL3, ELAVL4, ELOA, ENO2, EPRS1, ERC2, ERH, ESD, ESS2, EWSR1, FABP5, FABP7, FAM107B, FAM120B, FAM133A, FAM184B, FAM50A, FAM76A, FAM76B, FBL, FBLL1, FDPS, FEN1, FGFBP3, FHL1, FIP1L1, FKBP1A, FKBP3, FKBP4, FLNA, FMR1, FOXO3, FRG1, FSCN1, FTSJ3, FUBP1, FUBP3, FUS, FXR1, FYTTD1, G3BP1, G3BP2, GATAD2B, GBP1, GDI1, GDI2, GIGYF2, GLOD4, GLRX3, GLYR1, GMFB, GMPS, GNAS, GNB1, GNL3, GPALPP1, GPATCH1, GPATCH8, GPC2, GPC4, GPKOW, GRB2, GSK3B, GSTP1, GTF2B, GTF2F1, GTF2F2, GTF2I, GTF3C4, GTPBP4, H1-1, H1-3, H1-4, H2AC20, H2AC21, H2AC6, H2AX, H2AZ2, H2BC14, H2BC21, H2BC26, H3C15, HACD3, HCFC1, HDAC2, HDGF, HDGFL2, HDGFL3, HDLBP, HEXIM1, HMGA1, HMGA2, HMGB1, HMGB2, HMGB3, HMGCS1, HMGN1, HNRNPA0, HNRNPAB, HNRNPD, HNRNPDL, HNRNPF, HNRNPH1, HNRNPH2, HNRNPH3, HNRNPK, HNRNPLL, HNRNPM, HNRNPR, HNRNPUL1, HNRNPUL2, HOXB3, HOXB6, HP1BP3, HSP90AA1, HSPA4, HSPA6, HSPA9, HSPB1, HSPD1, HSPH1, HTATSF1, IDH1, IDH2, IDI1, IGF2BP1, IGF2BP2, IGF2BP3, IK, ILF2, ILF3, INA, INS, IQCE, IWS1, JMJD6, KAT7, KHDRBS1, KHDRBS2, KHDRBS3, KHSRP, KIF2A, KIF5C, KIN, KLC1, KLF12, KMT2A, KPNA2, KPNA3, KPNB1, LAMB1, LAMC1, LANCL1, LANCL2, LARP1, LARP7, LARS1, LASP1, LBR, LDHA, LDHB, LENG8, LEO1, LIG3, LIN28A, LIN28B, LMNB1, LMNB2, LRPPRC, LRRC47, LRRC59, LSM14B, LSM2, LSM3, LSM4, LSM5, LUC7L, LUC7L2, LUC7L3, LYAR, MAB21L2, MACF1, MACROH2A2, MAGOH, MAK16, MAP1B, MAP2, MAP4K4, MAPK8IP3, MAPRE1, MAPT, MBD1, MCM3, MCM4, MCM6, MCM7, MDC1, MDH1, MDK, MEAF6, MECP2, MEPCE, METTL14, METTL16, METTL3, MEX3A, MEX3C, MFAP1, MORC2, MORF4L2, MPG, MRPL4, MSH2, MSH6, MSI1, MSI2, MT1X, MTA1, MTA2, MTDH, MTPN, MTREX, MYEF2, MYH10, MYL12A, MYL6, MYO18A, MYO5A, MYRIP, NACA, NAGK, NAP1L1, NAP1L4, NAPB, NARS1, NASP, NCBP1, NCBP2, NCBP3, NCOA5, NDNF, NEDD8, NEFL, NEFM, NELFA, NELFE, NES, NFKBIL1, NHP2, NIFK, NIPBL, NKAP, NKAPD1, NKRF, NKTR, NMT1, NOLC1, NONO, NOP2, NOP56, NOP58, NOSIP, NOVA1, NOVA2, NPLOC4, NPM1, NPM3, NR2F2, NRDE2, NSA2, NSD2, NSD3, NSRP1, NSUN2, NTN1, NUCLEOLIN, NUDT16L1, NUDT21, NUMA1, NXF1, OARD1, OLA1, ONECUT1, PA2G4, PABPC4, PABPN1, PAF1, PAFAH1B1, PAFAH1B2, PAFAH1B3, PARK7, PARP1, PAXBP1, PBRM1, PBX1, PBX3, PCBP1, PCBP2, PCF11, PCIF1, PCMT1, PCNA, PCNP, PDAP1, PDCD11, PDIA3, PDS5A, PDS5B, PEA15, PEBP1, PEG10, PEG3, PFDN2, PFDN5, PFN2, PGAM1, PGD, PHC1, PHC2, PHF14, PHF2, PHF3, PHF5A, PHF6, PHGDH, PHIP, PHPT1, PHRF1, PIAS2, PIN1, PIN4, PLRG1, PNISR, PNN, POGZ, POLB, POLDIP3, POLR2A, POLR2B, POLR2C, POLR2E, POLR2G, POLR2H, POLR2I, POLR2J, POP1, POU3F2, POU3F3, POU4F2, PPA1, PPHLN1, PPIA, PPIB, PPIG, PPIH, PPIL1, PPIL2, PPIL3, PPIL4, PPME1, PPP1CA, PPP1CB, PPP1CC, PPP1R10, PPP1R11, PPP1R8, PPP2CA, PPP2R1A, PQBP1, PRCC, PRDX5, PRDX6, PRKDC, PRKRA, PRMT1, PRP4K, PRPF18, PRPF19, PRPF3, PRPF31, PRPF38A, PRPF38B, PRPF40A, PRPF40B, PRPF6, PRPF8, PRRC2A, PRRC2B, PRRC2C, PRSS23, PRSS3, PRXL2A, PSIP1, PSMA7, PSMC1, PSMC2, PSMC3, PSMC5, PSMD11, PSMD12, PSMD4, PSME3IP1, PSPC1, PTBP1, PTBP2, PTGES3, PTMS, PTPRS, PUF60, PURA, PYGB, RAB1B, RAB2A, RAB6A, RAB7A, RACK1, RAE1, RAI1, RALY, RAMAC, RANBP1, RBBP4, RBBP6, RBFOX2, RBM10, RBM12, RBM12B, RBM14, RBM15, RBM15B, RBM17, RBM22, RBM23, RBM25, RBM26, RBM27, RBM28, RBM3, RBM33, RBM39, RBM4, RBM45, RBM4B, RBM5, RBM6, RBM7, RBM8A, RBMX, RBMX2, RBMXL1, RBP1, RBPJ, RCC1, RCC2, RECQL, RNF2, RNF20, RNF220, RNF40, RNH1, RNMT, RNPS1, RP9, RPA1, RPL10, RPL10A, RPL13A, RPL14, RPL15, RPL17, RPL19, RPL21, RPL23, RPL23A, RPL24, RPL26L1, RPL27, RPL27A, RPL30, RPL32, RPL35, RPL36, RPL37A, RPL38, RPL5, RPL7L1, RPL8, RPL9, RPLP0, RPLP2, RPN1, RPRD1A, RPRD1B, RPRD2, RPS10, RPS11, RPS12, RPS13, RPS14, RPS15, RPS15A, RPS16, RPS17, RPS18, RPS19, RPS2, RPS20, RPS21, RPS23, RPS24, RPS25, RPS26, RPS27, RPS27A, RPS27L, RPS28, RPS3, RPS3A, RPS4X, RPS4Y2, RPS5, RPS6, RPS7, RPS8, RPS9, RPSA, RRP1, RRP1B, RRS1, RSBN1, RSBN1L, RSF1, RSL1D1, RSL24D1, RSRC1, RSRC2, RTCA, RTCB, RTF1, RTF2, RTRAF, RUFY3, RUVBL1, S100A9, SAE1, SAFB, SAFB2, SAP18, SAP30BP, SARNP, SART1, SART3, SCAF1, SCAF11, SCAF4, SCAF8, SDCBP, SEC22B, SEC61G, SEC63, SELENOH, SEPHS1, SERBP1, SERPINH1, SET, SETD2, SETDB1, SF1, SF3A1, SF3A3, SF3B1, SF3B2, SF3B3, SF3B4, SF3B6, SFN, SFPQ, SFRP2, SFSWAP, SGPL1, SIN3A, SIRAL1, SKIC8, SKP1, SLC25A6, SLIT1, SLTM, SLU7, SMARCA1, SMARCA4, SMARCA5, SMARCB1, SMARCC1, SMARCC2, SMC1A, SMC1B, SMC3, SMCHD1, SMNDC1, SMS, SMU1, SNCG, SNIP1, SNRNP200, SNRNP27, SNRNP35, SNRNP40, SNRNP70, SNRPA, SNRPA1, SNRPB, SNRPC, SNRPD1, SNRPD2, SNRPD3, SNRPE, SNRPF, SNRPG, SNU13, SNW1, SON, SOX11, SOX5, SPAG7, SPEN, SPIN1, SPTAN1, SPTBN1, SPTBN5, SREK1, SRP14, SRP9, SRPK1, SRPK2, SRRM1, SRRM2, SRRM4, SRRT, SRSF1, SRSF10, SRSF11, SRSF12, SRSF2, SRSF4, SRSF5, SRSF6, SRSF7, SRSF8, SRSF9, SSB, SSBP1, SSR3, SSRP1, SSU72, STAU1, STAU2, STEEP1, STIMATE, STIP1, STMN1, STMN2, STRAP, STRBP, SUB1, SUGP1, SUGP2, SUGT1, SUMO1, SUMO3, SUN2, SUPT16H, SUPT5H, SUPT6H, SYF2, SYMPK, TAF15, TAGLN3, TALDO1, TARDBP, TASOR, TASOR2, TBCB, TBPL1, TCEA1, TCEA2, TCERG1, TCOF1, TCP1, TERF2, TERF2IP, TFIP11, TGM3, THOC2, THOC6, THRAP3, THUMPD1, THYN1, TIA1, TIAL1, TIGAR, TKT, TMEFF1, TMPO, TMSB10, TMSB4X, TNPO1, TOP1, TOP2B, TOX4, TP53BP1, TP53RK, TPPP3, TPR, TRA2A, TRA2B, TRIM2, TRIM28, TRIP12, TRIR, TSGA13, TSLIG3B, TTC14, TTI1, TTN, TUBA1A, TUBA1B, TUBB, TUBB2A, TUBB2B, TUBB3, TUBB4A, TUBB4B, TUFM, TXNDC17, TXNL1, U2AF1, U2AF2, U2SURP, UBA1, UBA2, UBAP2L, UBE2D2, UBE2I, UBE2L3, UBE2M, UBE2V1, UBLCP1, UBTF, UBXN1, UCHL1, UPF1, UPF3B, USP10, USP11, USP14, USP3, USP39, USP42, USP48, USP5, USP7, VARS1, VCP, VEZF1, VIRMA, VPS4A, VRK1, WAC, WBP11, WDR12, WDR25, WDR33, WDR46, WDR5, WDR70, WDR82, WTAP, XAB2, XPA, XPO1, XRCC5, XRCC6, XRN2, YBX1, YLPM1, YTHDC1, YTHDF1, YTHDF2, YTHDF3, YWHAB, YWHAE, YWHAG, YWHAH, YWHAQ, YWHAZ, YY1, ZC3H11A, ZC3H13, ZC3H14, ZC3H18, ZC3H4, ZCCHC10, ZCCHC17, ZCCHC3, ZFHX4, ZMAT2, ZMIZ1, ZMYM4, ZMYND8, ZNF207, ZNF22, ZNF318, ZNF326, ZNF346, ZNF442, ZNF462, ZNF512, ZNF521, ZNF608, ZNF609, ZNF629, ZNF638, ZNF689, ZNF740, ZNF768, ZRANB2

Column: EMS177491-supplement-Supplementary_Table_1.xlsx-Pol2-SPACE-Gene_names
Genes (1027): ABCF1, ABRACL, ACAT2, ACIN1, ACLY, ACO2, ACOT7, ACP1, ACTB, ACTBL2, ACTG1, ACTL6A, ACTL6B, ACTR1A, ACTR1B, ACYP1, ACYP2, ADAR, ADNP, ADRM1, AFF4, AGO1, AGRN, AHCY, AHDC1, AHNAK, AKAP17A, AKAP8, AKAP8L, AKR1A1, AKR7A2, ALDOA, ALKBH5, ALYREF, AMOT, ANK2, ANP32B, ANP32E, ANXA1, AP3D1, APEX1, API5, ARF4, ARGLU1, ARL14EP, ARL3, ARL6IP4, ARPC2, ARPC3, ATAD2B, ATE1, ATF7IP, ATIC, ATP5F1A, ATP5F1B, ATRX, ATXN10, BANF1, BAZ1B, BCAS2, BCLAF1, BCLAF3, BIN1, BOLA2, BRD3, BRD9, BRIX1, BTBD9, BTF3, BUB3, BUD13, BUD23, BUD31, BZW1, C1orf35, CAAP1, CACTIN, CAND1, CAP1, CAPRIN1, CAPZB, CARD10, CARHSP1, CBLL1, CBX1, CBX2, CBX3, CBX4, CBX5, CBX8, CCAR1, CCAR2, CCDC12, CCDC47, CCNL1, CCNT2, CCT2, CCT3, CCT4, CCT5, CCT6A, CCT7, CCT8, CDC40, CDC5L, CDC73, CDK12, CDK5, CDK9, CDKN1B, CDKN2AIP, CDO1, CELF1, CELF2, CENPB, CENPV, CFAP20, CGGBP1, CHD1, CHD2, CHERP, CHLSN, CHTOP, CIRBP, CIRSR, CKAP4, CKB, CLASRP, CLIC1, CLIC4, CLINT1, CLK1, CLK2, CLK3, CLK4, CLNS1A, CLTC, CMAS, CMPK1, CNBP, CNN3, COIL, CORO1C, COTL1, CPNE1, CPSF2, CPSF4, CPSF6, CPSF7, CRABP1, CRABP2, CRIP2, CRK, CRKL, CRMP1, CRNKL1, CRYBG3, CSDE1, CSE1L, CSNK1A1, CSNK1E, CSNK2A2, CSNK2B, CSTF2, CSTF2T, CSTF3, CTBP1, CTCF, CTNNBL1, CTR9, CWC15, CWC22, CWC25, CWC27, CYB5R3, CYFIP1, DACH1, DAZAP1, DBN1, DCAF5, DCLK1, DCLK2, DCX, DDAH2, DDB1, DDX1, DDX18, DDX21, DDX23, DDX24, DDX39A, DDX39B, DDX3X, DDX3Y, DDX41, DDX42, DDX46, DDX47, DDX5, DDX50, DDX6, DEK, DHX15, DHX16, DHX36, DHX38, DHX40, DHX8, DIDO1, DKC1, DNAH10, DNAJA1, DNAJA2, DNAJC8, DNAJC9, DPYSL2, DPYSL3, DPYSL4, DPYSL5, DRAP1, DROSHA, DSTN, DTD1, DYNC1H1, DYNLL1, DYNLL2, DYNLT1, EBF3, EBNA1BP2, ECHS1, EDF1, EEF1D, EEF1G, EFTUD2, EHMT2, EIF2S1, EIF2S2, EIF3B, EIF3D, EIF3E, EIF3F, EIF3G, EIF3I, EIF3L, EIF4A1, EIF4A2, EIF4A3, EIF4B, EIF4E, EIF4G1, EIF4G2, EIF4H, EIF6, ELAVL1, ELAVL2, ELAVL3, ELAVL4, ELOA, ENO2, EPRS1, ERC2, ERH, ESD, ESS2, EWSR1, FABP5, FABP7, FAM107B, FAM120B, FAM184B, FAM76A, FAM76B, FBL, FBLL1, FDPS, FEN1, FGFBP3, FHL1, FIP1L1, FKBP1A, FKBP3, FKBP4, FLNA, FMR1, FOXO3, FRG1, FSCN1, FTSJ3, FUBP1, FUBP3, FUS, FXR1, FYTTD1, G3BP1, G3BP2, GBP1, GDI1, GDI2, GIGYF2, GLOD4, GLRX3, GLYR1, GMFB, GMPS, GNAS, GNB1, GNL3, GPALPP1, GPATCH1, GPATCH8, GPC2, GPC4, GPKOW, GRB2, GSK3B, GSTP1, GTF2B, GTF2F1, GTF2F2, GTF2I, GTF3C4, GTPBP4, H1-1, H1-3, H1-4, H2AC21, H2BC26, HACD3, HCFC1, HDGF, HDGFL2, HDGFL3, HDLBP, HEXIM1, HMGA1, HMGA2, HMGB2, HMGB3, HMGCS1, HMGN1, HNRNPA0, HNRNPAB, HNRNPD, HNRNPDL, HNRNPF, HNRNPH1, HNRNPH2, HNRNPH3, HNRNPK, HNRNPLL, HNRNPM, HNRNPR, HNRNPUL1, HNRNPUL2, HP1BP3, HSP90AA1, HSPA4, HSPA9, HSPB1, HSPD1, HTATSF1, IDH1, IDH2, IDI1, IGF2BP1, IGF2BP2, IGF2BP3, IK, ILF2, ILF3, INA, IQCE, IWS1, JMJD6, KAT7, KHDRBS1, KHDRBS2, KHDRBS3, KHSRP, KIF2A, KIF5C, KIN, KLC1, KLF12, KMT2A, KPNA2, KPNA3, KPNB1, LAMB1, LAMC1, LANCL1, LANCL2, LARP1, LARP7, LARS1, LASP1, LBR, LDHA, LDHB, LENG8, LEO1, LIG3, LIN28A, LIN28B, LMNB1, LMNB2, LRPPRC, LRRC47, LRRC59, LSM14B, LSM2, LSM3, LSM4, LSM5, LUC7L, LUC7L2, LUC7L3, LYAR, MACF1, MACROH2A2, MAK16, MAP1B, MAP2, MAPK8IP3, MAPRE1, MAPT, MBD1, MCM3, MCM4, MCM6, MCM7, MDC1, MDH1, MDK, MEAF6, MECP2, MEPCE, METTL14, METTL16, METTL3, MEX3A, MEX3C, MFAP1, MORC2, MORF4L2, MPG, MRPL4, MSH2, MSH6, MSI1, MSI2, MT1X, MTA1, MTA2, MTDH, MTPN, MTREX, MYEF2, MYH10, MYL6, MYO18A, MYO5A, MYRIP, NACA, NAGK, NAP1L1, NAP1L4, NAPB, NARS1, NASP, NCBP1, NCBP2, NCBP3, NCOA5, NDNF, NEDD8, NEFL, NEFM, NELFA, NELFE, NES, NFKBIL1, NHP2, NIFK, NIPBL, NKAP, NKAPD1, NKRF, NKTR, NOLC1, NONO, NOP2, NOP56, NOP58, NOSIP, NOVA1, NOVA2, NPLOC4, NPM1, NPM3, NRDE2, NSA2, NSD2, NSD3, NSRP1, NSUN2, NTN1, NUCLEOLIN, NUDT16L1, NUDT21, NUMA1, NXF1, OARD1, OLA1, PA2G4, PABPC4, PABPN1, PAF1, PAFAH1B1, PAFAH1B2, PAFAH1B3, PARK7, PARP1, PAXBP1, PBRM1, PBX3, PCBP1, PCBP2, PCF11, PCIF1, PCMT1, PCNA, PCNP, PDAP1, PDCD11, PDIA3, PDS5A, PDS5B, PEA15, PEBP1, PEG10, PEG3, PFDN2, PFDN5, PFN2, PGD, PHC1, PHC2, PHF14, PHF2, PHF3, PHF5A, PHF6, PHGDH, PHIP, PHPT1, PHRF1, PIN1, PIN4, PLRG1, PNISR, PNN, POGZ, POLB, POLDIP3, POLR2A, POLR2B, POLR2C, POLR2E, POLR2G, POLR2H, POLR2I, POP1, POU3F2, PPA1, PPHLN1, PPIA, PPIB, PPIG, PPIH, PPIL1, PPIL2, PPIL3, PPIL4, PPME1, PPP1CA, PPP1CB, PPP1CC, PPP1R10, PPP1R11, PPP1R8, PPP2R1A, PQBP1, PRCC, PRDX5, PRDX6, PRKDC, PRKRA, PRMT1, PRP4K, PRPF18, PRPF19, PRPF3, PRPF31, PRPF38A, PRPF38B, PRPF40A, PRPF40B, PRPF6, PRPF8, PRRC2A, PRRC2B, PRRC2C, PRSS23, PRSS3, PRXL2A, PSIP1, PSMA7, PSMC1, PSMC2, PSMC3, PSMC5, PSMD11, PSMD12, PSME3IP1, PSPC1, PTBP1, PTBP2, PTGES3, PTMS, PTPRS, PUF60, PURA, PYGB, RAB1B, RAB2A, RAB7A, RACK1, RAE1, RAI1, RALY, RAMAC, RANBP1, RBBP6, RBM10, RBM12, RBM12B, RBM14, RBM15, RBM15B, RBM17, RBM22, RBM23, RBM25, RBM26, RBM27, RBM28, RBM3, RBM33, RBM39, RBM4, RBM45, RBM4B, RBM5, RBM6, RBM7, RBM8A, RBMX, RBMX2, RBMXL1, RBP1, RBPJ, RCC1, RCC2, RECQL, RNF2, RNF20, RNF220, RNF40, RNH1, RNMT, RNPS1, RP9, RPA1, RPL10A, RPL13A, RPL14, RPL15, RPL17, RPL19, RPL21, RPL23, RPL23A, RPL24, RPL27, RPL27A, RPL30, RPL32, RPL35, RPL36, RPL38, RPL5, RPL7L1, RPL8, RPL9, RPLP2, RPN1, RPRD1A, RPRD1B, RPRD2, RPS11, RPS12, RPS13, RPS14, RPS15, RPS15A, RPS16, RPS17, RPS18, RPS19, RPS2, RPS20, RPS21, RPS23, RPS24, RPS25, RPS26, RPS27, RPS27L, RPS28, RPS3, RPS3A, RPS4X, RPS4Y2, RPS5, RPS6, RPS7, RPS8, RPS9, RPSA, RRP1, RRP1B, RRS1, RSBN1, RSBN1L, RSF1, RSL1D1, RSL24D1, RSRC1, RSRC2, RTCA, RTCB, RTF1, RTF2, RTRAF, RUFY3, RUVBL1, S100A9, SAE1, SAFB, SAFB2, SAP18, SAP30BP, SARNP, SART1, SART3, SCAF1, SCAF11, SCAF4, SCAF8, SDCBP, SEC22B, SEC61G, SEC63, SELENOH, SEPHS1, SERBP1, SERPINH1, SETD2, SETDB1, SF1, SF3A1, SF3A3, SF3B1, SF3B2, SF3B3, SF3B4, SF3B6, SFN, SFPQ, SFRP2, SFSWAP, SGPL1, SIN3A, SIRAL1, SKIC8, SKP1, SLIT1, SLTM, SLU7, SMARCA1, SMARCA5, SMARCB1, SMARCC1, SMARCC2, SMC1A, SMC1B, SMC3, SMCHD1, SMNDC1, SMS, SMU1, SNCG, SNIP1, SNRNP200, SNRNP27, SNRNP35, SNRNP40, SNRNP70, SNRPA, SNRPA1, SNRPC, SNRPD1, SNRPD2, SNRPD3, SNRPE, SNRPF, SNU13, SNW1, SON, SOX11, SOX5, SPAG7, SPEN, SPIN1, SPTAN1, SPTBN1, SPTBN5, SREK1, SRP14, SRP9, SRPK1, SRPK2, SRRM1, SRRM2, SRRM4, SRRT, SRSF1, SRSF10, SRSF11, SRSF12, SRSF2, SRSF4, SRSF5, SRSF6, SRSF7, SRSF8, SRSF9, SSB, SSBP1, SSR3, SSRP1, SSU72, STAU1, STAU2, STEEP1, STIMATE, STIP1, STMN1, STMN2, STRAP, STRBP, SUB1, SUGP1, SUGP2, SUGT1, SUMO1, SUMO3, SUN2, SUPT16H, SUPT5H, SUPT6H, SYF2, SYMPK, TAF15, TAGLN3, TALDO1, TARDBP, TASOR, TASOR2, TBCB, TBPL1, TCEA1, TCEA2, TCERG1, TCOF1, TCP1, TERF2, TERF2IP, TFIP11, TGM3, THOC2, THOC6, THRAP3, THUMPD1, THYN1, TIA1, TIAL1, TIGAR, TKT, TMEFF1, TMPO, TMSB10, TMSB4X, TNPO1, TOP1, TOP2B, TP53BP1, TP53RK, TPPP3, TPR, TRA2A, TRA2B, TRIM2, TRIM28, TRIP12, TRIR, TSGA13, TSLIG3B, TTC14, TTI1, TTN, TUBB, TUBB2A, TUBB2B, TUBB3, TUBB4A, TUBB4B, TUFM, TXNDC17, TXNL1, U2AF2, U2SURP, UBA1, UBA2, UBAP2L, UBE2I, UBE2L3, UBE2M, UBLCP1, UBTF, UBXN1, UCHL1, UPF1, UPF3B, USP10, USP11, USP14, USP3, USP39, USP42, USP48, USP5, USP7, VARS1, VCP, VEZF1, VIRMA, VPS4A, VRK1, WAC, WBP11, WDR12, WDR25, WDR33, WDR46, WDR5, WDR70, WDR82, WTAP, XAB2, XPA, XPO1, XRCC5, XRCC6, XRN2, YLPM1, YTHDC1, YTHDF1, YTHDF2, YTHDF3, YWHAB, YWHAE, YWHAG, YWHAH, YWHAQ, YWHAZ, YY1, ZC3H11A, ZC3H13, ZC3H14, ZC3H18, ZC3H4, ZCCHC10, ZCCHC17, ZCCHC3, ZFHX4, ZMAT2, ZMYM4, ZMYND8, ZNF207, ZNF22, ZNF318, ZNF326, ZNF346, ZNF442, ZNF462, ZNF512, ZNF521, ZNF608, ZNF609, ZNF629, ZNF638, ZNF689, ZNF740, ZNF768, ZRANB2

Column: EMS177491-supplement-Supplementary_Table_1.xlsx-Pol2-SPACE_vs_global-SPACE-Unnamed_2
Genes (1871): AARS1, AASS, AATF, ABCF1, ABCF2, ABCF3, ABI2, ABRACL, ACACA, ACAT2, ACIN1, ACLY, ACO2, ACOT7, ACP1, ACTB, ACTBL2, ACTG1, ACTL6A, ACTL6B, ACTN1, ACTN4, ACTR1A, ACTR1B, ACYP1, ACYP2, ADAR, ADD1, ADD2, ADNP, ADRM1, AEBP2, AFDN, AFF1, AFF4, AGO1, AGRN, AHCTF1, AHCY, AHCYL1, AHCYL2, AHDC1, AHNAK, AKAP12, AKAP17A, AKAP8, AKAP8L, AKR1A1, AKR7A2, ALDH18A1, ALDOA, ALDOC, ALKBH5, ALPL, ALYREF, AMOT, ANK2, ANKHD1, ANKRD11, ANKRD17, ANKZF1, ANLN, ANP32A, ANP32B, ANP32E, ANXA1, ANXA5, ANXA6, AP3B1, AP3B2, AP3D1, AP3M1, AP3S2, APC, APEX1, API5, APLP2, APOE, APP, AQR, ARF4, ARGLU1, ARHGAP8, ARHGDIA, ARHGEF10, ARHGEF2, ARID1A, ARID3B, ARID4A, ARID4B, ARIH1, ARK2N, ARL14EP, ARL3, ARL6IP4, ARL6IP5, ARPC2, ARPC3, ATAD2, ATAD2B, ATE1, ATF7IP, ATIC, ATP1A1, ATP1A2, ATP1A3, ATP1B1, ATP2A2, ATP2B1, ATP5F1A, ATP5F1B, ATP6V0A1, ATRX, ATXN10, ATXN2, ATXN2L, BANF1, BASP1, BAX, BAZ1B, BAZ2A, BAZ2B, BCAM, BCAP31, BCAS2, BCCIP, BCLAF1, BCLAF3, BCR, BEND3, BIN1, BLM, BMS1, BOD1L1, BOLA2, BOP1, BPTF, BRCA1, BRD2, BRD3, BRD4, BRD7, BRD9, BRIX1, BRMS1, BRMS1L, BRPF1, BRWD1, BRWD3, BSG, BTBD9, BTF3, BTF3L4, BUB1, BUB3, BUD13, BUD23, BUD31, BYSL, BZW1, BZW2, C12orf43, C19orf33, C1orf198, C1orf35, C1orf52, CAAP1, CACTIN, CACYBP, CALD1, CALR, CALU, CAND1, CANX, CAP1, CAPRIN1, CAPZB, CARD10, CARHSP1, CASC3, CAST, CBLL1, CBS, CBX1, CBX2, CBX3, CBX4, CBX5, CBX8, CCAR1, CCAR2, CCDC12, CCDC137, CCDC47, CCDC82, CCDC85A, CCNB1, CCNK, CCNL1, CCNL2, CCNT1, CCNT2, CCT2, CCT3, CCT4, CCT5, CCT6A, CCT7, CCT8, CD109, CD276, CD63, CD81, CDC40, CDC5L, CDC73, CDCA7L, CDH1, CDH3, CDK1, CDK11A, CDK12, CDK13, CDK5, CDK9, CDKN1B, CDKN2AIP, CDO1, CDV3, CEBPZ, CECR2, CELF1, CELF2, CENPB, CENPE, CENPF, CENPV, CEP131, CEP170, CFAP20, CFAP97, CFDP1, CFL1, CGGBP1, CGN, CGNL1, CHAF1A, CHAMP1, CHD1, CHD2, CHD5, CHD7, CHD8, CHD9, CHERP, CHLSN, CHTOP, CIRBP, CIRSR, CIT, CIZ1, CKAP2, CKAP4, CKAP5, CKB, CLASP1, CLASRP, CLIC1, CLIC4, CLINT1, CLK1, CLK2, CLK3, CLK4, CLNS1A, CLPTM1, CLSPN, CLTC, CLU, CMAS, CMPK1, CNBP, CNDP2, CNN2, CNN3, CNOT1, CNOT12, CNOT3, COIL, COL18A1, COL26A1, COL4A1, COL4A2, COL6A1, COPS3, CORO1C, COTL1, CPD, CPNE1, CPSF2, CPSF3, CPSF4, CPSF6, CPSF7, CRABP1, CRABP2, CRIP2, CRK, CRKL, CRMP1, CRNKL1, CRYBG3, CSDE1, CSE1L, CSNK1A1, CSNK1E, CSNK2A2, CSNK2B, CSTB, CSTF1, CSTF2, CSTF2T, CSTF3, CTBP1, CTBP2, CTCF, CTDP1, CTNNA1, CTNNB1, CTNNBL1, CTPS1, CTR9, CTTN, CUL3, CWC15, CWC22, CWC25, CWC27, CWF19L2, CYB5R3, CYFIP1, CYP2S1, DACH1, DAG1, DAGLB, DAXX, DAZAP1, DBF4, DBN1, DCAF1, DCAF13, DCAF5, DCAF8, DCLK1, DCLK2, DCUN1D5, DCX, DDAH2, DDB1, DDX1, DDX10, DDX17, DDX18, DDX20, DDX21, DDX23, DDX24, DDX27, DDX31, DDX39A, DDX39B, DDX3X, DDX3Y, DDX41, DDX42, DDX46, DDX47, DDX5, DDX50, DDX52, DDX54, DDX56, DDX6, DEK, DHRS1, DHX15, DHX16, DHX30, DHX36, DHX37, DHX38, DHX40, DHX8, DHX9, DIDO1, DIMT1, DKC1, DNAH10, DNAJA1, DNAJA2, DNAJB6, DNAJC2, DNAJC21, DNAJC5, DNAJC8, DNAJC9, DNMT1, DNMT3A, DNMT3B, DNTTIP2, DPPA4, DPYSL2, DPYSL3, DPYSL4, DPYSL5, DRAP1, DRG1, DROSHA, DSG2, DSP, DSTN, DTD1, DUT, DVL2, DVL3, DYNC1H1, DYNC2I1, DYNLL1, DYNLL2, DYNLT1, EAF1, EAF2, EBF3, EBNA1BP2, EBP, ECHS1, ECT2, EDC4, EDF1, EEA1, EEF1D, EEF1G, EEF2, EFTUD2, EHMT1, EHMT2, EIF1AD, EIF2AK2, EIF2AK4, EIF2B5, EIF2D, EIF2S1, EIF2S2, EIF3A, EIF3B, EIF3D, EIF3E, EIF3F, EIF3G, EIF3I, EIF3J, EIF3L, EIF4A1, EIF4A2, EIF4A3, EIF4B, EIF4E, EIF4ENIF1, EIF4G1, EIF4G2, EIF4G3, EIF4H, EIF5, EIF5B, EIF6, ELAC2, ELAVL1, ELAVL2, ELAVL3, ELAVL4, ELOA, ELOVL5, EMD, EML4, ENAH, ENO1, ENO2, EPB41, EPB41L2, EPCAM, EPRS1, EPX, ERBB2, ERC2, ERCC5, ERCC6L, ERH, ERICH1, ESD, ESF1, ESRP1, ESRP2, ESS2, ETF1, EWSR1, EXOSC10, FABP5, FABP7, FADS2, FAM107B, FAM120A, FAM120B, FAM184B, FAM193A, FAM193B, FAM76A, FAM76B, FANCD2, FARSA, FASN, FASTKD2, FAU, FBL, FBLL1, FBLN1, FBXL19, FDFT1, FDPS, FEN1, FGFBP3, FGFR1, FHL1, FIP1L1, FKBP10, FKBP1A, FKBP3, FKBP4, FKBP8, FLNA, FLNB, FLVCR1, FMR1, FN1, FNBP4, FOXK2, FOXO3, FRAS1, FRG1, FSCN1, FSTL1, FTH1, FTL, FTSJ3, FUBP1, FUBP3, FUS, FXR1, FXR2, FYTTD1, G3BP1, G3BP2, GALNT2, GANAB, GAPDH, GART, GATAD2A, GBP1, GCC2, GCFC2, GCN1, GDI1, GDI2, GEMIN4, GEMIN5, GIGYF2, GJA1, GLG1, GLOD4, GLRX3, GLYR1, GMFB, GMPS, GNAI2, GNAS, GNB1, GNL1, GNL2, GNL3, GNL3L, GOLGA2, GOLGB1, GOLIM4, GOLM1, GON4L, GOT2, GPALPP1, GPATCH1, GPATCH2, GPATCH4, GPATCH8, GPBP1, GPC1, GPC2, GPC3, GPC4, GPC6, GPKOW, GPRC5B, GRAMD1A, GRB2, GRSF1, GRWD1, GSC, GSK3B, GSR, GSTP1, GTF2B, GTF2E1, GTF2F1, GTF2F2, GTF2I, GTF3C1, GTF3C3, GTF3C4, GTF3C5, GTPBP1, GTPBP4, GYG1, GYG2, GYS1, H1-1, H1-3, H1-4, H1-5, H2AC21, H2BC26, H4C1, HACD3, HADHA, HCFC1, HDAC1, HDGF, HDGFL2, HDGFL3, HDLBP, HEATR1, HEATR3, HELLS, HERC5, HEXIM1, HIRIP3, HMBS, HMGA1, HMGA2, HMGB2, HMGB3, HMGCS1, HMGN1, HMGN5, HMGXB4, HNRNPA0, HNRNPA1, HNRNPA2B1, HNRNPA3, HNRNPAB, HNRNPC, HNRNPD, HNRNPDL, HNRNPF, HNRNPH1, HNRNPH2, HNRNPH3, HNRNPK, HNRNPL, HNRNPLL, HNRNPM, HNRNPR, HNRNPU, HNRNPUL1, HNRNPUL2, HP1BP3, HSP90AA1, HSP90AB1, HSP90B1, HSPA4, HSPA5, HSPA8, HSPA9, HSPB1, HSPD1, HSPE1, HSPG2, HTATSF1, HUWE1, HYOU1, IDH1, IDH2, IDI1, IFT46, IGF2BP1, IGF2BP2, IGF2BP3, IGF2R, IK, IKBKG, ILF2, ILF3, IMP3, INA, INCENP, ING1, INTS3, IPO5, IPO7, IPO9, IQCE, IQGAP1, IRF3, ISG20L2, ITGB1, ITIH5, IWS1, JADE1, JARID2, JMJD1C, JMJD6, JPT1, KANK1, KARS1, KAT6A, KAT7, KDM2B, KDM3B, KHDRBS1, KHDRBS2, KHDRBS3, KHSRP, KIDINS220, KIF11, KIF20B, KIF21A, KIF21B, KIF22, KIF23, KIF2A, KIF2C, KIF4A, KIF5C, KIFC1, KIN, KLC1, KLF12, KLHDC4, KMT2A, KNOP1, KPNA2, KPNA3, KPNB1, KRI1, KRT18, KTN1, L1TD1, LAMA1, LAMA5, LAMB1, LAMB2, LAMC1, LAMP1, LAMP2, LANCL1, LANCL2, LARP1, LARP4, LARP4B, LARP7, LARS1, LASP1, LBR, LDHA, LDHB, LEMD3, LENG8, LEO1, LIG1, LIG3, LIN28A, LIN28B, LMAN1, LMBRD1, LMNA, LMNB1, LMNB2, LPCAT1, LRP1, LRPPRC, LRRC40, LRRC47, LRRC59, LSG1, LSM14B, LSM2, LSM3, LSM4, LSM5, LSM8, LSR, LTA4H, LTV1, LUC7L, LUC7L2, LUC7L3, LYAR, M6PR, MACF1, MACO1, MACROH2A2, MAGED2, MAGI1, MAK16, MAP1B, MAP1S, MAP2, MAP4, MAP7, MAP7D1, MAPK1IP1L, MAPK8IP3, MAPRE1, MAPT, MARCKS, MARCKSL1, MATR3, MBD1, MCM2, MCM3, MCM4, MCM5, MCM6, MCM7, MCMBP, MDC1, MDH1, MDK, MDN1, MEAF6, MECP2, MED1, MED19, MED4, MEPCE, METAP2, METTL14, METTL16, METTL3, MEX3A, MEX3C, MFAP1, MFGE8, MIA3, MIER1, MKI67, MLLT1, MLLT10, MORC2, MORF4L2, MOV10, MPG, MPHOSPH10, MPHOSPH8, MRM3, MRPL1, MRPL13, MRPL2, MRPL23, MRPL27, MRPL28, MRPL37, MRPL4, MRPL41, MRPL42, MRPL57, MRPS5, MRTO4, MSH2, MSH6, MSI1, MSI2, MSN, MT-CO2, MT1X, MTA1, MTA2, MTA3, MTDH, MTHFD1, MTPN, MTREX, MYADM, MYBBP1A, MYEF2, MYH10, MYH9, MYL6, MYO18A, MYO5A, MYO9A, MYRIP, NAA15, NACA, NAF1, NAGK, NAP1L1, NAP1L3, NAP1L4, NAPB, NARS1, NASP, NAT10, NBEA, NCBP1, NCBP2, NCBP3, NCOA5, NCOR1, NCOR2, NCSTN, NDNF, NEB, NEDD8, NEFL, NEFM, NELFA, NELFCD, NELFE, NEMF, NEO1, NES, NFATC2IP, NFKBIL1, NFXL1, NGDN, NHERF1, NHP2, NID1, NIFK, NIPBL, NKAP, NKAPD1, NKRF, NKTR, NLGN4X, NMD3, NME1, NME2, NOB1, NOC2L, NOC3L, NOC4L, NOL10, NOL11, NOL6, NOL8, NOLC1, NOM1, NONO, NOP14, NOP16, NOP2, NOP53, NOP56, NOP58, NOP9, NOPCHAP1, NOSIP, NOVA1, NOVA2, NPC1, NPLOC4, NPM1, NPM3, NRDC, NRDE2, NSA2, NSD1, NSD2, NSD3, NSRP1, NSUN2, NSUN5, NTN1, NUCKS1, NUCLEOLIN, NUDC, NUDT16L1, NUDT21, NUFIP2, NUMA1, NUP188, NUP62, NUSAP1, NVL, NXF1, OARD1, OCLN, OFD1, OGFR, OIT3, OLA1, ORC2, OSBPL8, OTUD4, P4HB, PA2G4, PABPC1, PABPC4, PABPN1, PACSIN2, PADI6, PAF1, PAFAH1B1, PAFAH1B2, PAFAH1B3, PAICS, PARD3, PARK7, PARN, PARP1, PATL1, PAWR, PAXBP1, PAXIP1, PBDC1, PBRM1, PBX3, PCBP1, PCBP2, PCF11, PCIF1, PCM1, PCMT1, PCNA, PCNP, PDAP1, PDCD11, PDIA3, PDIA4, PDIA5, PDIA6, PDLIM1, PDS5A, PDS5B, PEA15, PEBP1, PEG10, PEG3, PELP1, PER1, PES1, PFAS, PFDN2, PFDN5, PFN1, PFN2, PGD, PGK1, PGRMC1, PHAX, PHC1, PHC2, PHF10, PHF14, PHF2, PHF20, PHF3, PHF5A, PHF6, PHGDH, PHIP, PHPT1, PHRF1, PIN1, PIN4, PINX1, PIP4P2, PJA2, PKD2, PKM, PKP2, PLCB3, PLEKHA5, PLIN3, PLK1, PLRG1, PNISR, PNN, PODXL, POGZ, POLB, POLD3, POLDIP3, POLE3, POLR1A, POLR1C, POLR1E, POLR1F, POLR1G, POLR2A, POLR2B, POLR2C, POLR2E, POLR2G, POLR2H, POLR2I, POP1, POR, POU3F2, POU5F1, PPA1, PPAN, PPHLN1, PPIA, PPIB, PPIG, PPIH, PPIL1, PPIL2, PPIL3, PPIL4, PPM1G, PPME1, PPP1CA, PPP1CB, PPP1CC, PPP1R10, PPP1R11, PPP1R12A, PPP1R26, PPP1R8, PPP2R1A, PPP4R2, PPP6R3, PPRC1, PQBP1, PRCC, PRDX1, PRDX5, PRDX6, PRKCSH, PRKDC, PRKRA, PRMT1, PROM1, PRP4K, PRPF18, PRPF19, PRPF3, PRPF31, PRPF38A, PRPF38B, PRPF40A, PRPF40B, PRPF6, PRPF8, PRR12, PRRC2A, PRRC2B, PRRC2C, PRSS23, PRSS3, PRXL2A, PSAP, PSAT1, PSIP1, PSMA7, PSMB4, PSMC1, PSMC2, PSMC3, PSMC5, PSMD11, PSMD12, PSMD7, PSME3, PSME3IP1, PSPC1, PTBP1, PTBP2, PTBP3, PTCD3, PTGES3, PTK7, PTMA, PTMS, PTPN13, PTPRS, PTPRZ1, PUF60, PUM1, PUM2, PUM3, PURA, PURB, PUS7, PWP2, PXDN, PYGB, QKI, QRICH1, QSER1, QTRT1, R3HDM2, RAB1B, RAB2A, RAB7A, RABAC1, RABL6, RACGAP1, RACK1, RAD21, RAD50, RAD54L2, RAE1, RAI1, RALBP1, RALY, RAMAC, RAN, RANBP1, RANBP10, RANBP2, RANBP3, RANGAP1, RAP1GAP2, RAVER1, RBBP5, RBBP6, RBBP7, RBM10, RBM12, RBM12B, RBM14, RBM15, RBM15B, RBM17, RBM19, RBM22, RBM23, RBM25, RBM26, RBM27, RBM28, RBM3, RBM33, RBM38, RBM39, RBM4, RBM41, RBM42, RBM45, RBM47, RBM4B, RBM5, RBM6, RBM7, RBM8A, RBMS1, RBMS2, RBMX, RBMX2, RBMXL1, RBP1, RBPJ, RBPMS, RBPMS2, RCC1, RCC2, RECQL, RERE, RETREG3, REXO1, RFC1, RIF1, RIOK1, RIOK2, RNASET2, RNF111, RNF2, RNF20, RNF214, RNF220, RNF40, RNH1, RNMT, RNPC3, RNPS1, RO60, ROBO1, RP9, RPA1, RPAP3, RPF2, RPL10A, RPL11, RPL12, RPL13, RPL13A, RPL14, RPL15, RPL17, RPL18, RPL18A, RPL19, RPL21, RPL22, RPL22L1, RPL23, RPL23A, RPL24, RPL27, RPL27A, RPL28, RPL29, RPL3, RPL30, RPL31, RPL32, RPL34, RPL35, RPL36, RPL38, RPL4, RPL5, RPL6, RPL7, RPL7A, RPL7L1, RPL8, RPL9, RPLP1, RPLP2, RPN1, RPN2, RPRD1A, RPRD1B, RPRD2, RPS11, RPS12, RPS13, RPS14, RPS15, RPS15A, RPS16, RPS17, RPS18, RPS19, RPS2, RPS20, RPS21, RPS23, RPS24, RPS25, RPS26, RPS27, RPS27L, RPS28, RPS3, RPS3A, RPS4X, RPS4Y2, RPS5, RPS6, RPS7, RPS8, RPS9, RPSA, RRBP1, RREB1, RRP1, RRP12, RRP15, RRP1B, RRP36, RRP8, RRS1, RSBN1, RSBN1L, RSF1, RSL1D1, RSL24D1, RSRC1, RSRC2, RTCA, RTCB, RTF1, RTF2, RTN4, RTRAF, RUFY3, RUVBL1, RYBP, S100A9, SAE1, SAFB, SAFB2, SALL2, SALL4, SAP18, SAP30BP, SARNP, SART1, SART3, SASH1, SBNO1, SCAF1, SCAF11, SCAF4, SCAF8, SCAMP1, SCAMP2, SCAMP3, SCRIB, SDAD1, SDC1, SDC2, SDC3, SDC4, SDCBP, SEC13, SEC22B, SEC61G, SEC62, SEC63, SELENOH, SELENOI, SEMA6A, SEPHS1, SERBP1, SERPINB9, SERPINH1, SETD1A, SETD1B, SETD2, SETDB1, SF1, SF3A1, SF3A2, SF3A3, SF3B1, SF3B2, SF3B3, SF3B4, SF3B6, SFN, SFPQ, SFRP1, SFRP2, SFSWAP, SGPL1, SH3PXD2B, SHQ1, SIN3A, SIRAL1, SIRT1, SKIC8, SKP1, SLC12A2, SLC12A7, SLC16A1, SLC1A3, SLC1A5, SLC25A3, SLC2A1, SLC38A2, SLC39A14, SLC3A2, SLC4A1AP, SLC4A7, SLC7A1, SLC7A3, SLC7A5, SLIRP, SLIT1, SLK, SLTM, SLU7, SMARCA1, SMARCA2, SMARCA5, SMARCAD1, SMARCB1, SMARCC1, SMARCC2, SMARCE1, SMC1A, SMC1B, SMC2, SMC3, SMC4, SMCHD1, SMG5, SMN1, SMNDC1, SMS, SMU1, SNAP23, SNAPC4, SNCG, SND1, SNIP1, SNRNP200, SNRNP27, SNRNP35, SNRNP40, SNRNP70, SNRPA, SNRPA1, SNRPC, SNRPD1, SNRPD2, SNRPD3, SNRPE, SNRPF, SNU13, SNW1, SOD1, SON, SORL1, SOX11, SOX4, SOX5, SPAG7, SPAG9, SPATS2L, SPCS2, SPECC1, SPECC1L, SPEN, SPIN1, SPOUT1, SPRY4, SPTAN1, SPTBN1, SPTBN5, SPTY2D1, SQSTM1, SRCAP, SREK1, SRFBP1, SRP14, SRP54, SRP72, SRP9, SRPK1, SRPK2, SRRM1, SRRM2, SRRM4, SRRT, SRSF1, SRSF10, SRSF11, SRSF12, SRSF2, SRSF3, SRSF4, SRSF5, SRSF6, SRSF7, SRSF8, SRSF9, SSB, SSBP1, SSR3, SSRP1, SSU72, STAG2, STAU1, STAU2, STEEP1, STIMATE, STIP1, STK26, STMN1, STMN2, STRAP, STRBP, STT3B, SUB1, SUGP1, SUGP2, SUGT1, SUMO1, SUMO2, SUMO3, SUN2, SUPT16H, SUPT5H, SUPT6H, SURF4, SYF2, SYMPK, SYNCRIP, SYTL2, TAF1, TAF15, TAF2, TAF3, TAF6, TAF7, TAGLN, TAGLN3, TALDO1, TARDBP, TASOR, TASOR2, TBCB, TBL3, TBPL1, TCEA1, TCEA2, TCERG1, TCF20, TCOF1, TCP1, TDP1, TECR, TERF2, TERF2IP, TEX10, TFB1M, TFIP11, TGM3, TGS1, THOC1, THOC2, THOC6, THRAP3, THUMPD1, THYN1, TIA1, TIAL1, TIGAR, TIMELESS, TJP1, TJP2, TKT, TLN1, TM9SF2, TM9SF4, TMA16, TMEFF1, TMEM87A, TMPO, TMSB10, TMSB4X, TMTC3, TNIK, TNPO1, TNPO3, TNRC6B, TOE1, TOP1, TOP2A, TOP2B, TOP3B, TOPBP1, TOPORS, TP53BP1, TP53RK, TPI1, TPM3, TPPP3, TPR, TPX2, TRA2A, TRA2B, TRAP1, TRIM2, TRIM24, TRIM28, TRIM44, TRIM71, TRIP12, TRIR, TRMT10C, TRMT1L, TRMT6, TSGA13, TSLIG3A, TSLIG3B, TSPAN14, TSPYL2, TSPYL5, TSR1, TTC1, TTC14, TTF1, TTI1, TTK, TTLL12, TTN, TTYH3, TUBB, TUBB2A, TUBB2B, TUBB3, TUBB4A, TUBB4B, TUFM, TUT1, TUT4, TUT7, TXLNA, TXN, TXNDC17, TXNDC5, TXNL1, U2AF2, U2SURP, UBA1, UBA2, UBAP2, UBAP2L, UBE2H, UBE2I, UBE2L3, UBE2M, UBE2O, UBLCP1, UBR4, UBR5, UBTF, UBXN1, UBXN7, UCHL1, UGP2, UPF1, UPF2, UPF3B, UQCRC1, USF3, USP10, USP11, USP14, USP15, USP3, USP34, USP39, USP42, USP48, USP5, USP7, USP8, USP9X, UTP11, UTP14A, UTP15, UTP18, UTP20, UTP25, UTP3, VARS1, VBP1, VCAN, VCL, VCP, VDAC1, VDAC2, VEZF1, VIM, VIRMA, VPS4A, VRK1, WAC, WAPL, WASHC2C, WBP11, WBP4, WDHD1, WDR1, WDR12, WDR25, WDR3, WDR33, WDR43, WDR44, WDR46, WDR5, WDR70, WDR75, WDR82, WIZ, WTAP, XAB2, XIRP2, XPA, XPC, XPO1, XPO5, XPOT, XRCC1, XRCC5, XRCC6, XRN2, YBX2, YBX3, YLPM1, YTHDC1, YTHDC2, YTHDF1, YTHDF2, YTHDF3, YWHAB, YWHAE, YWHAG, YWHAH, YWHAQ, YWHAZ, YY1, ZBTB14, ZC3H11A, ZC3H13, ZC3H14, ZC3H18, ZC3H4, ZC3H6, ZC3H7A, ZC3H7B, ZC3H8, ZC3HAV1, ZCCHC10, ZCCHC17, ZCCHC3, ZCCHC8, ZFC3H1, ZFHX4, ZFP36L2, ZFR, ZIC2, ZMAT2, ZMYM4, ZMYND8, ZNF106, ZNF207, ZNF22, ZNF281, ZNF318, ZNF326, ZNF346, ZNF423, ZNF442, ZNF462, ZNF483, ZNF512, ZNF521, ZNF532, ZNF589, ZNF608, ZNF609, ZNF622, ZNF629, ZNF638, ZNF687, ZNF689, ZNF740, ZNF768, ZRANB2, ZRSR2, ZSCAN10, ZYX, ZZEF1
